Gene lists read by software from the paper's tables and supplementary files (Rummagene). Names were converted to human gene symbols, whatever the organism studied; row order is not kept.

Genes (14): COL11A1, CNTN6, CNTNAP5, TP53, CTNNB1, CDH11, CSMD3, PIK3CA, PTEN, APC, KRAS, ADGRL4, SMARCA4, LRP1B
Column: supp_gkw224_nar-03291-met-g-2015-File008.xlsx-Primer_sequences-Unnamed_1
Caption: SUPPLEMENTARY DATA

Paper: PMC4914102
